Paper: PMC11263977
Gene lists read by software from the paper's tables and supplementary files (Rummagene). Names were converted to human gene symbols, whatever the organism studied; row order is not kept.

Column: JEV2-13-e12484-s001.docx-1-Gene
Genes (39): CD48 GZMB TNFSF4 SEC61B B2M IDO1 HLA-C CEACAM1 CD70 BTN2A1 CD200 TNFSF18 ICOSLG TNFSF15 SEC61G PDCD1LG2 CD276 CD80 TAP1 TNFRSF14 ACTA2 CD86 CANX TAPBP TAP2 HHLA2 VSIR CALR HLA-A ERAP1 PDIA3 FAP HLA-B VTCN1 PVR FN1 TNFSF9 CNOT4 CD47
